Paper: PMC7358749 (part 1 of 2)
Source: Rummagene, which extracts columns of genes from supplementary tables. Genes are given as human symbols even where the study used another organism, and not in the table's order.

Column: mmc2.xlsx-Sheet1-Supplementary_table_1_Global_Gene_Expression_Profiling_Comparing_CTLi_and_KLF3i_Cells
Caption: (≥2 fold change and FDR ≤ 0.05, ANOVA) in KLF3-depleted samples (Figures 2E and **Table S1**)  Table S1. Global Gene Expression Profiling Comparing CTLi and KLF3i Cells, Related to Figure 2RNA-Seq comparing control (CTLi) and KLF3 knockdown (KLF3i) cells. Samples were sequenced in replicate (n = 2). Significant changes between CTLi and KLF3i cells were identified by ANOVA. Differentially expressed genes were filtered for a p value with FDR <0.05 and an average fold change >2 (+/−)
Genes (902): CYRIA, SLC7A4, CMKLR2, BTN3A3, S100A9, MAD2L1, NFATC2, MSC, CAVIN2, GLRX, KIF14, TPPP, RARRES1, KCNN4, SLC11A2, HOPX, KIAA0513, SOX11, TMPRSS11D, AGPAT2, LIMCH1, RLIG1, ALDH5A1, COMP, DENND1C, TSPAN33, EEPD1, AADACL2, CDC20, ZFP42, S100A8, CCDC69, EPS8L1, SLC6A6, CKMT1A, CPEB1, ZNF467, SLC43A2, KLF3, F2R, RNF125, MST1R, GRB10, CCDC184, STRN, ZFYVE28, CENPF, LTBP4, DMGDH, FAM181B, SDR9C7, SLURP1, ALOX12B, ID4, LCE2B, HMOX1, BNIP3L, ZNF704, TP53INP1, LCE1F, NTF4, SH2D2A, SULT1C3, ABCA13, SCNN1D, CREG1, MYO15B, NCAPH, ANO1, GRIP2, PYCARD, NKD2, CYP4F22, SLC60A1, SLURP2, LEMD1, RNF225, G0S2, HPGD, AGFG2, KIF15, EXPH5, MFSD8, H1-5, PLLP, ZDHHC23, NDRG2, SLC39A8, VASN, POC1A, GPC4, FAM124B, LCE1E, TM7SF2, OLAH, COBLL1, KCTD4, GPX2, WNT10A, HSPB3, RNF175, TOB1, PPP1R16B, SLC22A1, SLC66A3, PTPRJ, SNTB1, CTSH, LAMB2, CLDN17, SLC29A2, ATP6V0D2, VIM, RAB8B, KIF4A, EEF1A2, COL5A2, SCN9A, RRM2, ANXA9, ERGIC2, ZNF681, PKMYT1, KRT4, DDIT4L, AQP9, KCNK15, LCE1A, CNNM2, FGF22, ARK2C, FETUB, PHF19, NFE2, C1R, TTK, PRR11, RGCC, CXCL14, DNASE1L1, LCE2C, ANLN, PLXDC2, LCE3D, ADRA2A, FAM3D, KRT75, SOX21, TLL2, TMEM63C, GCK, LPAR5, CYP1A1, ELF5, DBN1, P2RX7, GFRA1, GCNT3, CDKL2, FZD2, CXXC5, SH3BGRL2, LCE3C, MYOM2, RNF182, MMP28, DGAT2, TMEM45A, LNPK, LGR4, ELOVL7, TGM2, MMRN2, ZNF675, TOP2A, FBXO36, UBN2, ARSD, STYK1, ALDH1A3, ASPG, BUB1, CYP2C19, CDCA5, NXPH3, ANKRD22, CMTM8, EPHB2, LIFR, ATOSA, ALCAM, CEACAM5, KRT15, CLDN23, SLC19A3, SLC22A31, PDZD4, CAMK2A, PARP10, SCNN1G, GPR173, ANKRD13A, HAL, CAVIN3, H4C9, SLAIN2, DNAH9, HCN3, H3C6, IFFO1, CALML3, MUCL1, FREM1, HYKK, KRT77, C14orf132, S100A12, BPIFC, EPN3, SLC6A14, GLCCI1, TMC4, SCNN1A, FNIP2, EDN2, ASPNAT, DLGAP5, CCL5, NR1D2, LEPR, CKMT1B, CHST10, DNAJB9, A1BG, CYFIP2, HACD4, KIAA0040, COXFA4L3, NEK2, CCNA1, BMF, PRODH, TNNT2, PLEKHO1, AZGP1, FLG, TMPRSS6, PLEKHA7, LY6D, CST6, VSIG10L, ARSI, TMEM106A, H2BC9, INA, PLA2G7, ADAM11, GAN, LGALSL, PNPLA1, CYP2U1, TDRD6, TGM3, SC5D, ARRB1, HSD11B1, SPRR4, LIPN, DOCK10, C7orf57, SUSD2, OVGP1, CCDC85A, NT5C3A, EPHA3, SLC47A2, ARTN, SLC16A5, TP53I13, TRHDE, FBXL16, SPRY2, ELOVL3, C6orf15, CNFN, TMEM87B, LZTS1, NEU2, CCDC68, RNF39, UAP1L1, FGF2, MEF2C, DEFB1, KLF12, H3C10, IMPG1, PTK6, GPRC5D, GALR2, RNF222, FLVCR2, IGFL3, FOXC1, AJM1, TMEM92, TREML2, CASP5, KCND3, RB1CC1, CHTF18, SH3GL3, CADM4, MKI67, EGFLAM, ACOXL, CLXN, SHOC1, H3C14, CLDN7, UPK3BL1, ADGRL2, ARHGAP24, LCE6A, UBE2C, ST8SIA4, CCSAP, POSTN, MAML3, H2AC15, SRMS, ATP12A, DNASE1L2, SPRR2A, XAF1, HSD17B2, KLK9, SAMTOR, CDSN, IFI35, CCDC9B, PRDM8, PRC1, IFITM10, ZNF747, SYK, WFDC12, PRSS22, ROR1, SCEL, DPP4, VSNL1, H3C7, H3C3, HES5, CIDEA, MACC1, DUSP6, BCAT2, EGR3, SLC2A13, NCCRP1, ACER1, DIO2, PDK4, FRMPD1, LRRC58, FZD3, PADI1, SLC36A4, RPTN, H2AC14, KPRP, SPRR2B, RAB33A, SPTLC3, PTGS1, CLIC5, MEIS3, CPNE5, ACSBG1, NGB, LHFPL6, SCNN1B, KRT13, C1orf226, FAM171A2, GK, PRDX3, UGT1A6, NAGS, CORO1C, CRCT1, SCN2A, MPHOSPH6, TLR2, PRR15L, SLC1A3, PTGER3, PRLR, CYP1B1, SPINK1, PLB1, SYTL2, SYNM, IL34, RAD51, EMILIN2, BIRC3, MSMB, CLCA2, TMEM200B, C15orf62, NCAPG, RHOU, FUT4, CHI3L1, ATP13A4, ARHGEF10L, AMTN, CDC25B, IQANK1, KNL1, ANKRD35, ALDH3A2, KLK10, MAP6D1, RDH16, GNAO1, SMPD3, FAM25A, ERP27, SYNC, SNCB, ACTR3C, BFSP1, ZBTB7C, ARG1, ERV3-1-ZNF117, RORC, APOBEC3B, H3C2, ABCD3, ARC, ITGA4, TCP11L2, SLC5A1, PTPRH, TMC8, DUOXA2, DIRAS1, IL38, C11orf96, ACP3, TCEA1, FLG2, NELL2, SLIT1, ZWINT, DAPP1, PNPLA3, TAFA2, UBE2J1, ATP2C2, SYNGR3, EFS, TH, MITF, E2F2, SPRR2G, NFE2L3, CXCR1, ZNF30, PLEKHA8, ADAMTS17, WASL, RFX7, LCE1B, KIF2C, GADD45G, ATP10B, DYSF, SAMSN1, BMP6, HSPB8, VWDE, PRXL2A, H2BC13, ADAMTS9, GPLD1, TMTC1, PRICKLE1, PLA2G4B, SP6, APCDD1, IL15, CD36, ASPRV1, TPPP3, KRT2, CARD18, LGALS1, ABTB1, PLP2, CHST12, GNA14, MYBL2, BLVRA, CHST6, BUB1B, ELL3, UNC13D, SERPINB3, RUNDC3A, ELOVL4, DMTN, ARL5B, TMEM200A, KLK7, TIMP2, CLCN5, SPRR2E, SCN3B, PAQR4, KIF12, CDKN3, KRT80, GDF7, DLX3, FBXW10, APOL4, FOXM1, SPNS2, ERMP1, MGAT4A, LMLN, GALNT1, HMMR, MOSPD2, PLA2G2F, SHF, IGSF9, RCN2, S100A6, SUSD1, BRCA2, KRT86, SLC18A2, RASD1, ADAMTS15, AK9, SHCBP1, HEPHL1, NUCB2, LCE2A, CASP14, NANOS1, AGR2, ESAM, DHX58, RHOBTB3, TRIM36, RGS11, SOX15, TAPBPL, SLC13A4, KRT79, TSPAN15, ATP1B1, EGFL8, HYAL4, LAT2, MAPK11, KRT23, GAL3ST4, ARL4D, CIT, CEMIP, LGALS4, C5orf46, CPE, TMEM253, SPRR1A, NES, ARHGAP40, TGFB2, USP18, MFAP3L, GDPD1, PDHX, OGFRL1, RINL, SPRY4, STK32A, POLQ, DONSON, TMEM38B, SLC30A2, CHN2, PPM1H, CCSER1, ALOXE3, AKR1C2, TPX2, TREX2, EREG, APOBEC3A, CPQ, CDCA2, ACP7, USP46, TMEM68, KCNK7, MXRA8, IREB2, KPNA7, COL5A3, MX2, SCAI, PLAGL1, NTN4, STAC, KLHL24, TSPAN10, TSPOAP1, ENDOU, C10orf143, LCE1C, TMEM131L, LYPD5, ZNF254, SKA1, ATP8B2, IGFBP2, DLX6, MARCO, MYD88, CALHM2, PARP4, SPRR3, RAB39B, H3C8, TRIM23, CCNE2, SPRR2F, XKRX, CKAP2L, IL37, CIART, MME, KIAA1958, CSPG5, RMI1, GFPT2, TMEM38A, ASCL2, CDH26, HDHD3, PALMD, S100A4, PDK3, WFDC5, TMEM106B, KLK5, GJA5, ACTRT3, KRT34, CLCA4, CSF2RB, SYT1, IL36RN, ARL5A, HJURP, SLC2A3, NDC80, FUT1, IMPDH1, ZSCAN2, XK, TMEM204, LIPM, MTMR4, GSDMA, IGF2, KIF4B, HSF2, PPP2R2C, LRP8, CREB5, MMP25, TLR9, HMCN2, MYO1G, PPARA, PYGO1, RBM38, GDPD5, PRR15, TYRO3, CENPW, PLEKHA2, HACD3, ENOPH1, TLE2, USH1G, MAB21L4, GCNT4, CPXM2, TOB2, PLA2G4D, SERPINB10, ZNF660-ZNF197, ADGRE5, CCNB1, CSMD3, CLCN4, PCSK6, KLF8, TGM5, TICAM2, IL17RD, BNIP3, C4orf54, FAXDC2, BIRC5, TTC39A, AKR1C1, ZNF555, ZNF91, ESPN, CLDN4, PPM1E, H2AC13, L1CAM, CENPA, S100A7, SCN4A, DCN, OVOL1, PTGS2, S100A7A, SAA2, DBF4B, PGRMC1, SMCO4, PSMB9, LBR, RHOT1, KIF11, CRIP1, IZUMO1, EMP3, DEPTOR, RNF208, AMIGO1, RAB40A, FAM43A, PXYLP1, CGNL1, CDC42EP2, YPEL2, CEP55, HOOK1, CYP2C9, MBOAT4, TEDC1, LCE2D, MROH6, TBX19, H2AC12, ALDH8A1, SNPH, PLAT, ZNF239, ADIRF, GK5, MBNL2, CHM, PLEC, TRIML2, CREBRF, ELMOD1, PIP5K1B, ECHDC3, PHLDA2, SLC26A9, LANCL3, DCDC2, GRIN1, YOD1, KRT31, MCM10, PDZK1IP1, ATP7A, GCNT1, MSLN, GJC1, CD1D, FGFR3, LRFN4, ATP6V1C2, KRT84, CHEK1, ADORA2B, RORA, BTN3A2, RAP2B, SERPINB4, SLC15A1, BST2, CD163L1, NAP1L5, NEFL, CDC42EP1, TUBA1A, PHEX, FOXI3, CYP4B1, ROBO4, CCNB2, NUSAP1, CRIP2, CPM, IQGAP3, SLC39A2, NDN, EIF4E3, SORT1, ESYT3, GPR37, MAPK8IP2, GRPEL2, KRT24, GAS2L1, CIMAP1B, LIPK, SLC27A6, DSC1, KIF26A, CALB2, DOCK11, CFD, IRF5, ERCC6L, IL1R1, KIF20A, KLHDC7B, ANKFN1, ZP4, KLK6, CDK1, FA2H, ASF1B, LCN2, CALML5, CITED4, ELF3, C2CD2, KCP, PRB2, LRRN1, SLC40A1, H3C15, KRT78, SLC25A42, IL36B, TMEM170B, LENG9, PRRT4, GINS4, GDPD2, VGLL3, CD14, APOB, TRAM1, ACADL, TK1, SLC16A7, ARHGAP25, HS3ST1, G6PC3, SLC9A2, TUBB3, TROAP, IGFBP6, KIF21B, SH3TC2, PNMA2, BCO2, KLK8, EGLN3, IFITM2, MEGF6, TMC6, LCA5, CSGALNACT1, SYT17, MMP2, CAMK1D, FGFBP1, ABAT, ORC6

Column: mmc10.xlsx-Sheet1-RT-qPCR_Primers
Caption: Primer and siRNA sequences for this work can be found in **Table S9**  Table S9. Primer and siRNA Sequences, Related to Figures 1–6All the RT-QCPR primers, ChIP-QPCR primers, and siRNA sequences used in the manuscript are listed in this table
Genes (45): MEIS3, RPTN, KRT4, CALML5, S100A7, LCE1A, ALOX12B, FLG, KLK5, ALOXE3, KPRP, HOPX, KRT10, KLK6, KRT86, KCNK7, CDKL2, KRT78, KRT15, KRT80, LCE3D, KLK9, BMP6, SPRR3, KRT23, SPRR2G, KRT1, OVOL1, SPRR1A, KLK7, SPRR2A, SPRR2B, CXCL17, S100A7A, KCNK10, KLK8, ELF3, CCNB1, KLF3, SCN2A, APOB, SPRR4, NEFL, LCE2A, KRT79

Column: mmc6.xlsx-Sheet1-Supplementary_table_5_Global_Gene_Expression_Profiling_Comparing_CTLi_and_CBPi_knockdown_Cells
Caption: were upregulated and 1,138 genes were diminished in expression upon CBP knockdown (Figure 4A, **Table S5**)  Table S5. Global Gene Expression Profiling Comparing CTLi and CBPi knockdown Cells, Related to Figure 4RNA-Seq comparing control (CTLi) and CBPi knockdown (CBPi) cells. Samples were sequenced in replicate (n = 2). Significant changes between CTLi and CBPi cells were identified by ANOVA. Differential genes were filtered for a p value with FDR <0.05 and an average fold change >2 (+/−)
Genes (2442): LPAR6, GLB1L3, RAET1G, ANKRD52, GALNT5, HKDC1, HELZ2, MARCKS, CXCL2, PCSK6, PLBD1, ADAP1, RAB3IL1, LDLRAP1, MNMIP1, DACH2, ABLIM3, POLR2L, ZNF225, APOL2, TSPAN1, SPRR2B, ANKFN1, CYRIB, TMPRSS11D, NPAS2, PGCKA1, PLEKHA6, CFL1, ARSB, PIGZ, BCAT2, FAM187A, UGT8, TREX2, ALOX12B, SYBU, ERO1A, COL27A1, RORA, VPS35L, ZNF670, CFAP46, TRHDE, HYLS1, PDXP, BAMBI, BMI1, UBE2L6, HSD17B10, CCNI2, CIP2A, KLK5, SLC36A1, IRAK3, FGF22, AMZ1, FAM43A, BHLHE41, MIA2, ANO1, THBS1, ADGRL3, PGBD5, A2ML1, VWDE, MAP1LC3B2, SH3GL3, SAMD12, NPIPA8, JAKMIP3, GSDMA, SLC7A6, PAK3, SPRR2F, HLA-C, PLK4, NTN4, SLC47A2, A1BG, PHGDH, MYL6B, TNNT2, ZFP69B, NKPD1, PIM1, GPR85, RNASET2, LAMA3, RILP, ARHGAP18, LGALS9, PDCD1LG2, AP1S2, C4orf33, CBS, MSMB, TLL2, PARP8, PGK1, RAMP1, COL9A3, RNGTT, PADI3, EFCAB11, AKR1B15, MTBP, GGACT, ZAN, BMERB1, ABHD17C, CMKLR2, PTPN6, SP110, CDKN2C, ZDBF2, CTSC, ANKRD37, E2F7, KPRP, DNAH5, VSNL1, DNAAF4, GLIS2, ANKRD2, ARHGAP40, PGM1, RASA1, YIPF1, ARHGAP19, GDF15, DEFB103B, CDK5, POF1B, AGPAT2, POMGNT2, SPRR2G, TGFB3, NUAK1, CETN3, RND1, CDH2, PDE4D, SULT1A1, FADS2, NAT1, ADCY9, CHN2, LRP8, SNCG, NPTXR, EML6, MYO7A, C17orf107, WNT11, INSYN2B, SLC7A4, SLC60A1, M1AP, NLRC5, RNF222, SOD2, RIN2, LOXL1, PITX1, SHROOM4, ARL15, HSD17B7, UBE2S, SLC1A1, GCNA, PCYOX1, ZNF443, GLT8D2, SLC16A9, GMPR, NUDT6, LSM5, KLHL15, CFAP206, TNFAIP3, LGALS3BP, FHL1, MLPH, ATP5MK, RDH12, PTPRU, HACD1, CCDC134, PECR, TCEAL7, SHOC1, RAB3B, BLOC1S3, ZNF841, PLAT, CKMT1A, GADD45G, DNASE1L2, MAGEH1, INPP5D, RMDN2, ZBTB26, TMC8, PODNL1, THBS2, ITGAM, KMT5A, KCNK15, DNAJB9, OGDHL, BACH2, LGR4, ELF3, SMOX, BID, CIB1, OASL, BDNF, TMPRSS11E, CD9, ITPRIP, KCNK7, DTNA, TRAPPC6A, SOX6, CREG2, ZNF674, FTCDNL1, ZNF608, SLC38A9, LY6D, RIGI, CKMT1B, AMTN, MMP28, PNPT1, TRPV3, FOXD1, GPD1L, TTC9, CXCL1, LCE1F, RFLNA, DEFB1, SPRR4, USP13, ATP5ME, ACE2, PLA2G4E, CYP4F12, SKI, HAPLN3, ARMCX2, ASIC1, LPCAT1, LTBP1, GPR155, UPP1, APOL3, EPAS1, PFKM, WLS, ARHGEF16, SCN4B, TRIB3, HERPUD1, FLG, PIP5K1B, SH2D2A, CNTN1, ERG, FZD3, DPYD, BATF2, TFAP2E, EPHA3, NSDHL, PYGB, FANCF, CCK, ATAD2, MYH9, GINS1, SEMA4C, TNXB, RBM43, GSDMD, RAPGEF3, IL27RA, CXCL14, SLC1A4, GGT1, BCHE, HEY1, TLL1, TMEM35B, TCHH, PDLIM5, LCN2, ARHGAP17, DEGS2, ALG10B, SHISAL1, DPF3, PADI1, LOC728392, CRISPLD2, EDIL3, KDELR3, KALRN, ERLIN1, CIMAP3, ZNF678, IFNAR2, SYNGR3, PTPDC1, HSD17B1, GTF2I, FLVCR2, KSR1, RP2, ELOVL4, FSBP, ATP2C2, BDKRB1, GPRC5B, MTF2, TPX2, AQP10, IMPG2, PAPSS1, NEK3, NHERF1, KRT23, PAPLN, ZNF138, NOXA1, GATA3, EFNB3, KCTD3, ECI1, VPS37D, SLC52A1, LYPD5, INTS2, WDR76, FSIP1, UPRT, ZNF598, ABCA12, PKIA, PIAS2, KNTC1, PPP1R3G, RDH16, EPPK1, DIAPH2, YARS1, CPNE8, NGB, FZD5, NNT, SLC6A14, DCUN1D3, CD55, HEPHL1, CHRNA5, SMOC1, KRT4, CHIC1, NGEF, RBBP8NL, ARMCX1, H1-1, KCNQ3, RGCC, SIRT4, CFB, TBL1Y, NDUFB2, PDCL3, XK, FOXE1, HNMT, RNF43, PTRHD1, METTL25, ERFE, STK39, ZNF704, SEMA6C, OR10AC1, COL5A2, AZGP1, OR10A6, SIPA1L2, PIP4K2A, LRRK2, IFIT1, OSCAR, DNAH9, C3, ADAP2, HNRNPH3, TMEM132A, FRK, CDC25A, BPHL, CNTNAP3, PSG1, PAPSS2, FAM78A, SLC7A11, GCA, ERG28, UHMK1, NXPH3, FMNL1, DAPK2, CD83, ZNF429, APOE, GAL3ST4, HPGD, LAPTM4B, SYNE4, KLF3, MMP13, EEPD1, OSBPL7, SMO, ZSCAN31, LAP3, IRS2, CDH26, PHEX, NDUFB6, CLDN23, PTPRJ, CLMN, GPR37L1, ZNF774, SLC9A1, SUCLG2, ABCB9, RAG1, SLC7A5, KRT31, HELLS, ZSWIM5, MANBA, DNAJA1, EEF1A2, TRIM21, QDPR, SH3TC1, PIK3R3, TGM3, MX1, DENND10, TARBP1, HSPA1B, TLR9, PRR9, NOD2, LIMD2, PRDM5, LARGE2, SLF1, NBEAL1, TRIM55, LRRCC1, CDYL, GHDC, IFNGR2, PSMB9, ELOVL3, CXCL11, IL11RA, STOX2, SLC3A2, CDK3, PCBP3, SHB, ACTR6, EHHADH, PRDM1, CCND2, CCN2, FMO4, AHR, SLC25A12, SLC2A6, EXTL2, CC2D2A, LAMP3, EID1, SERPINA3, SIDT1, CASP7, CCNJL, SERTAD3, BTN2A2, EPHA4, ARL6, BTC, DAPL1, TNFSF15, NALF2, FAM13C, GLS2, EPHX2, SNX8, AKR1C2, DRAM1, IFI6, CKS2, CEP112, NDUFA1, SNX10, HOPX, ACER3, TAPBPL, TMEM45A, SPRR2D, PDZD2, ZBTB47, F12, VKORC1L1, GEMIN6, TBX3, HFE, CETN2, RABAC1, STON1, MLKL, STARD3NL, OAS2, ADD3, KBTBD8, RNF225, KRT13, CARS1, ST3GAL6, ANKRD29, BORA, SGPP2, SLC18B1, B4GALNT2, H2BC26, HOXC6, SEZ6L2, NEDD1, KRT34, C6orf132, CC2D1A, ODF2L, FREM1, B4GAT1, HLA-F, SERPINF1, XDH, ATP13A4, FUCA1, KLHL13, ITGA4, KPNA2, FAM117A, LY75-CD302, ZNF419, CYB5A, PGF, SUSD1, PLA2R1, HCAR2, SMIM10L2B, FBXO27, ADM2, PGGHG, ABHD14A, NDC1, PAX5, DEFB103A, ARHGEF2, TRPV4, GFOD2, ACER1, TSEN15, RPS6KA2, PNLIPRP3, EMILIN2, CASP1, PYCARD, PDIA5, EGFL8, STYK1, ATP5F1A, IGF2, MYD88, MICALL2, ZNF107, PLA2G4B, TPM3, BEST1, ATP23, SRGAP1, SLC66A3, LRIG3, ZBTB20, SDC2, DEPDC1B, GTPBP2, NDUFS5, TNF, TSC22D3, KIAA0586, BTBD8, CPS1, POU3F1, EPSTI1, NUDT1, SPATA17, RGS11, LYRM4, E2F2, PARPBP, GRK6, APAF1, MEIS2, CTH, SLC37A1, NRK, KIF7, IMPA2, MYL9, HOGA1, HSPB3, VTCN1, RCSD1, FASTKD1, UNC93B1, AKR1B10, SEMA3E, MUC1, AHRR, CAVIN2, FOLR3, EIPR1, NELL2, DRC9, SPIN3, KIF21B, KHK, SURF4, SCFD2, RTN4RL1, GDF7, ATR, SLIT3, ARHGAP24, TNFSF10, KIAA0825, RNF223, SLC2A12, RGL1, MDH1, DZIP3, ALDH1L1, EMILIN1, SCG5, XBP1, INTU, SH2D5, LIPN, PCDHB2, LCE6A, ITPKB, FLG2, FRY, LBH, VWA8, NDUFC2-KCTD14, HLA-B, MDH1B, TAPT1, BPGM, PCDHB5, ZC4H2, COL5A3, DMGDH, ADGRF1, ERN1, DNAI7, BCO2, PARP4, DHRS9, UGT1A7, ASPG, TRUB1, PLOD1, TOMM40L, PIERCE1, KRT2, CERS3, PLEKHH2, NCOR2, PID1, SHFL, ILDR1, JAM3, POU2F2, CYP1B1, DDX21, CSF2, SLC25A22, SLC9A9, ZPLD1, CD47, ABCG2, EGR3, SHROOM1, SLURP2, MAP10, COX7B, CFL2, IL32, NLRP1, KLK11, DNAI3, APOBEC3G, NANOS3, CREB5, RASD1, AP3B2, ANXA9, MLIP, S100A2, SGCE, PIGM, ANKRD11, ATP9A, C5AR2, ACVR1C, ANLN, GJA3, FAM111A, TMEM98, SEMA5A, PCDHB14, ASCL2, KIFC3, PROM2, VASN, SPTSSA, SERPINE2, IRF1, SLC22A13, MYO5B, TPRG1, PLA2G4A, MBD1, AMOTL2, CTSS, FOXQ1, FBXO16, REEP6, SDR39U1, SHC3, DHX34, RPP21, PCDHB15, ACTA2, NCAPD3, WDR37, SLAIN2, ZNF878, SMPDL3B, ZNF282, OLFM2, FOXP3, COL4A5, SLPI, STX19, MICAL2, MVP, PRDM11, PLD1, EEIG1, SPARC, DGAT2, RPTN, FKBP7, TSPAN3, PDE5A, TCAF1, TIGD7, MYRF, RILPL1, MEF2B, MYBL1, CYSRT1, CPQ, PTPN22, ARMCX5-GPRASP2, G0S2, BMP6, HMCN2, LAT2, PDK3, WFDC5, MEF2A, PCDH18, ACSS1, PSAT1, MT1X, LGALS9B, FLOT2, SMIM1, TMOD2, ZFAND2B, DGLUCY, PPP1R15A, SOD1, SMIM30, FANCM, IL31RA, GSTCD, ITGB6, OLFML2A, TTC28, C5orf46, ALAD, GFRA1, PLXNA2, CD1D, TINAGL1, NAPSA, SAA1, LCE2B, PLCE1, NMI, OSGEPL1, ZNF792, ISG15, RPS6KL1, RAB11FIP1, CSPG4, PNMA8A, SGK3, SLC20A2, EDA2R, ADAMTS1, CRCT1, SLC25A4, CFAP418, LRRC34, SLC41A2, RPS16, PTPRB, GRTP1, CTNNAL1, DYNC2LI1, SLC9A2, RNF24, CSF2RA, ZNF799, WDR93, RABEPK, MCTP1, MMP11, METAP1D, MEGF8, AURKA, INPP5J, IL20RA, WASL, RAB6C, VRK1, CBR3, IL33, COXFA4L3, PTPRS, DIRAS1, EIF4EBP1, CBX4, TESK2, PNPLA6, RNF175, EPB41L1, KIF11, STAC, HIBCH, CD86, CEP85, PGM2L1, EIF2AK2, ATP10B, S100A7, MYZAP, TRIM22, FCGRT, SPATA25, KLHL23, METRNL, PIM2, FUOM, EPB41L2, DSCAM, TMEM191B, DUSP4, GNA14, SUSD4, LAMB3, GBA1, ZFP69, SOX2, PPM1M, APOBEC3B, CDCA2, LCE1C, SMPD3, FAH, ATP2A3, GPAT3, BCKDHB, AARS1, CBR4, MYOT, STK10, GADD45B, ADH7, ATP5F1C, ALDH16A1, SERPINI1, BCAT1, SMIM3, SULT1E1, RASAL1, FBXL18, SLC31A1, RDH13, TGFBR3, OAS3, AZIN2, AK7, ELOVL7, TXNDC16, PYHIN1, MALL, RACGAP1, ABCG1, CSRP2, FOXN4, IL18R1, CRACDL, ADH5, ZNF738, WNT10B, MRPL12, GRPEL2, COQ3, SERPINF2, RUNX2, ERVMER34-1, B3GNT7, PM20D2, CHMP4C, TM7SF2, POU2F3, LIPA, PLEKHG1, ANKRD35, CEACAM19, SORBS2, ZNF483, DBNDD1, TRANK1, MAP3K9, FN1, LCE1A, FANCD2, TJP2, PLP2, ADGRG1, FETUB, RAF1, ISL1, SPON2, TNC, SERPINB13, IPO8, P2RX5, CALCRL, BORCS5, LSS, ZNF540, TGM1, XXYLT1, PPP1R36, ISOC2, VSIR, POPDC2, IFITM1, APOB, STXBP4, ZRANB3, FGFBP1, GCOM1, UTS2, TMEM135, CLDND2, ZG16B, NPIPA2, IDH1, IER3, ETV5, KCNJ2, NAV3, SNTB1, PHTF1, ANKRD46, GRHL1, RAD51AP2, COX18, IL1R2, ZNF563, SNRNP25, MEF2C, AP5M1, APBA1, C1S, PPP1R3B, ASAP2, TSPAN10, PARVB, MAMDC2, LRRC4, C2CD4C, EPGN, CLIC5, SPRR2E, PLAC1, ACVR1B, MCM3, RASL11B, TAGLN, FMO5, CNPY4, SYK, C1orf53, MAP3K14, SLC26A9, MBNL3, C1GALT1C1, CUZD1, PPP1R3C, KRT79, PROC, MAP7D1, TAP1, SPAG1, HERC5, LRGUK, PRRG4, LANCL3, PLEK2, TRDMT1, CFH, DYSF, LCE1D, FAM241A, ACRBP, DTWD2, PLCB1, LIPM, MOCOS, IL38, DZIP1, CHST2, ARG1, PTGER3, CMBL, RGS16, ZNF780A, PAPPA2, GDPGP1, JDP2, CCDC24, SHF, PROX1, LYPD6B, GLTP, KCNJ15, GINS3, LGI2, ZNF519, CXCL3, INSIG1, SLC4A8, EPRS1, PCDHA12, C5AR1, DENND4C, WFDC12, CYBA, TEC, FYN, MCF2L, HERC6, CNTNAP2, AKAP7, HDIP1, KLK10, KATNAL1, TMEM205, CPNE3, CEMIP, METTL21A, RSPH1, HPRT1, CTPS2, STAT5A, KIAA1586, MEST, FOLH1, LCE3D, SLC15A3, ALDOC, PXN, NAMPT, RNF208, TBC1D3I, IFRD1, EPHX3, TMEM52, GRIN1, EPB41L3, UBALD2, ELL3, GSTT1, BCAR3, NME4, UBASH3B, ZDHHC2, TRERF1, KLK7, PEAK3, ABCC5, SLC39A2, PXDC1, CNTNAP4, ATL1, COX6B1, LYSMD2, C11orf52, IGFL3, BMP2, SERPINB4, TMC7, GDA, TLR1, ADGRA2, DBF4, NEU2, NPEPL1, CREB3L4, PDCD4, MKRN2OS, LIPE, PAG1, SULF2, PRRG1, BDH2, RFX5, BARX2, SCN2A, LRRIQ3, SESN3, IL15RA, CXCL8, UBA7, PROSER1, RGS14, ATP11C, PSMB10, ASAH2B, IL15, IFITM3, TMEM121B, RHEBL1, ACSL6, TRIM5, TMCC2, CYB561A3, COX7A2, MED8, DUOXA1, COL1A2, HHAT, CCDC138, PTPRO, NSL1, ZDHHC21, FRMPD1, ADA, ZNF708, ABCB6, GPR180, TRAF3IP3, DAPK3, AGAP2, CARD6, ZNF100, WBP1L, NT5E, MYO10, FBXW10B, ULBP1, CLDN16, KRT78, GALNT7, AK8, TGFA, BBOX1, PEG10, GAS2L3, GCNT1, ENO2, CEP126, CLMB, GARNL3, RASSF6, SLC25A10, ACP7, NCR3LG1, FA2H, COL2A1, PPIH, NDRG2, TBC1D3G, CLCA2, LRRC45, CSF2RB, PTX3, LOX, CASP6, TXNIP, OPRL1, EFS, DEPP1, KPNA7, NRP1, SERP2, RABL3, LCE2D, FOXC1, NIBAN1, KAT2A, SYNPO, OSBPL6, ZMYM3, MXD1, SLC29A4, EEF2K, ALDH7A1, PPM1K, IMPA1, CCDC152, FOXN1, NQO1, APBA2, RCBTB2, BABAM1, IVL, SELENOW, HAP1, P2RY2, FBXL7, PPP1R16B, GPT2, TMEM200A, SHROOM2, CYP4B1, USP54, MAP7D2, ZFTA, TTC38, TUBA1A, AKR1C1, THEMIS2, NHSL1, QPRT, BBX, SLITRK5, CBR1, MNT, SYNE3, MAP2, COL6A1, LIPT2, NAGLU, KCTD4, ATP6V1A, CPA5, THOP1, SPINK1, APOL1, FOXF2, ZBTB18, LIN9, SELENBP1, OSBP2, SLC10A6, ACAT2, PPFIA4, MPC2, XPOT, IER2, DHRS11, FZD4, SCNN1A, E2F5, IGFBP5, LSM3, CCDC28B, ACKR2, GPR68, AGPAT4, COL23A1, EOGT, MAF, CD82, TARS1, NEFL, KLF4, PLSCR4, S100A7A, SLC13A4, GPR21, DMTN, KCNG1, NDN, NFKBIA, CTSO, TG, FKBP1B, TCN1, EGFL7, GRIP1, TCN2, RAD54B, DLK2, RBFOX2, DDX3Y, COQ10B, PDSS1, HPS3, TYW3, HMBS, GDPD2, LPCAT3, PNKD, C2CD2, CITED4, PDIA2, LYPD2, UBE2NL, MCAM, STX11, SCRN1, CRYZ, NIPSNAP3A, CEP57L1, CYP27A1, TUBGCP5, CYP27B1, RIC8B, CNOT6, GAMT, NT5C3A, SAMD4A, NKAIN2, TMEM170B, PCSK5, RTKN2, KLHDC1, B2M, TRRAP, TBC1D3K, MRPL35, DOCK10, ATG4C, DIO2, GFPT1, LMO4, ST6GALNAC3, TDRD7, TCIRG1, SAP30, HSD17B11, ITGAV, FRMPD4, CPAP, DTX3L, IFITM2, CABCOCO1, SPATA31G1, NRG1, PSMB8, C1orf74, CTSV, CLYBL, NR4A2, TCEA3, C1R, MAD2L1, HAGH, ARL6IP5, COX7C, POTEF, CSF1, BTN3A1, SLC24A3, AADAC, HS6ST3, CADPS2, RPA3, DUSP2, PAQR4, DPY19L1, ACLY, MBOAT4, CD164L2, LAMB4, HSPE1, IGSF8, MAT2A, NSUN3, CARD18, CCL28, C11orf96, LBHD1, LDHA, ALDH3B1, TNIK, DCTPP1, TMEM47, ZC3H12C, FAM120C, ZC3HAV1, CAMK2N1, REEP2, C1orf226, PIP4P2, DDIAS, PRSS3, PDE1C, FOS, IFI30, LDHB, KIF20B, IRX3, ATF3, RGS3, PTP4A1, MPHOSPH9, CDKL2, TMEM266, VSTM2L, ANP32E, TPPP, ARHGAP25, IL1B, APH1B, PKN1, POLA2, ALDH3A1, INAFM1, EGFLAM, SLC43A2, MPDZ, KLK8, TBC1D19, ASAP1, IFIT2, AIF1L, HAL, IL34, HRNR, ARMH4, RPH3AL, ADCK1, RHOD, ZWINT, CSMD3, RAB40B, ATP8A1, SULT2B1, HMGN3, TNFSF9, OVCH2, RSAD2, TCAF2, DYNC1I1, MMRN2, GNPDA2, PPP1R1C, COL4A6, EFHC2, PMAIP1, ANXA6, AADACL2, EEF1AKMT1, LY6G6C, ARHGEF3, IL20, RIPK3, PSPH, ZNF69, ENAH, XYLT2, NRAS, CNFN, ZNF253, MTHFD1L, AK3, NAA38, PSME1, BST2, RAI14, CALB2, OBSCN, CHCHD10, KCNJ5, GATM, TMT1A, NLRP10, KCNH5, UCP3, ZNF618, ZNF626, ZFP57, RNF128, FBXO17, HSPH1, CCNB1, SERF2, KCNMA1, TRIM34, BOLA3, OCLN, POLR3G, BRD4, C7orf57, RBCK1, GJC1, LMO7, ELMOD1, BLVRA, IFT74, ZC3HAV1L, FAT2, IL36RN, KLHDC7B, SPRR1A, TMC4, MPP1, SNN, FADS6, CEBPB, ELK3, G2E3, MXRA5, SLC5A1, SPINK6, CDC7, CSGALNACT1, HIGD2A, ERCC5, ITGB7, KDM1A, BTN3A2, NARS1, FLNB, CREBBP, MCM7, OR5P2, ABLIM1, GMNN, SEMA6D, NFATC2, KRT77, ESD, PABPC4L, SCN2B, TLN2, ZNF385A, EEIG2, MUS81, SPNS2, CIBAR1, FAM3D, RAB29, SPIRE1, RNASE4, SEMA3C, GJB2, ATP1B1, OXSR1, HAS3, DCP2, METTL3, ACADSB, RNF39, NTHL1, DDIT3, PSAPL1, EVPLL, SEMA3B, H2BC13, KRT74, GNG7, JAZF1, SDCBP2, HCAR3, USP2, MTERF2, KRT33B, SLC35D1, PARP9, ENOX1, ETV7, HOXA1, PRELID2, THSD1, SLCO4A1, HMOX1, TMEM158, GDPD1, PTTG1, TUBE1, CRYL1, KLF8, POFUT3, CMPK2, ARG2, SLC4A5, RUNDC3B, ZNF680, CCDC3, MICA, AFG1L, TMEM132B, ECM1, NENF, PINLYP, ZNF793, GRB14, WNT10A, NCEH1, BUB1B, SLC6A2, CPVL, ZNF436, PLEKHA4, HYKK, ZNF43, SLC49A3, FIRRM, P4HA1, MTHFD2, LDLRAD4, INA, EMC10, DNAAF19, NDUFA7, LMX1B, FOXJ2, ALDH1A3, SAXO6, THAP2, ANO6, S100A6, BTN3A3, SPTSSB, COX6A1, BCL11A, DDAH1, DUSP19, TLR6, DDX60, TRMT1L, TMEM80, IFFO2, GK3, FGF2, ASPHD1, KIF17, MAST1, ENPP2, MME, PLAAT4, COMP, MAGEE1, EXOSC8, SLC39A1, SERPINB1, CHN1, SLC25A29, VEGFA, TNFRSF10C, CMTM4, MYOF, EPCAM, NR2F2, MCM10, PIK3C2G, PCDH7, BPIFC, HACD4, PPP2R1B, TTYH1, CHODL, RNASE7, SLC16A7, QKI, ZNF433, NAP1L2, ZNF546, HECA, STX1A, KRT7, CPAMD8, SLC38A4, TNNT3, TSTD3P, LAMB2, SPR, PYROXD1, LIPK, ADAMTS9, ID4, MPRIP, CEBPA, ZCCHC24, ZNF883, NKD1, RAPGEF4, FAM167A, ZNF114, PRXL2A, KCNC3, MED12L, ERAP1, WNT6, SHMT2, RYR3, CHST10, SFXN1, HVCN1, XKRX, MRPS33, SSPN, ATF7IP2, SECTM1, CCNB3, HDHD2, HOXA5, C2, RASGEF1A, AGR2, GASK1B, SUOX, MAPK11, CYP2C9, CXorf49B, ZNF709, SIAE, ST6GALNAC4, FANCA, DHX58, ZNF326, BCL2L1, ARSF, P3H2, PDF, PLA2G2F, COL8A1, CCDC34, PGBD1, PODXL2, SLITRK6, SPEF2, ACTRT3, CHRNB1, KRT1, STC2, RAB33A, DTX1, SPRR2A, SESN1, PSG4, MRAP2, ZNF257, TTF2, FBXO2, PSG7, LY6E, GPI, CPEB1, ECHDC3, IFT70A, FXYD3, COL9A2, EIF2B1, RAB20, NAGS, IKBKE, RASGRP3, ZFHX4, ICA1, IMPDH1, FAM217B, HELB, ZNHIT6, TMTC1, DNAAF11, SP100, CDH11, FAM234B, ATF4, STK40, CDIN1, TSHZ2, SCNN1B, NETO1, KBTBD3, LRAT, NPIPA5, ETV4, RHPN1, DNAAF10, SASS6, ACOT4, DPCD, TANGO2, GCNT3, LPXN, MRFAP1, ITM2C, SAMSN1, PLAU, KREMEN2, ASNS, TLR3, KIAA0513, CXorf49, RUSC2, SDC4, SVIL, CITED2, MAP9, GDPD3, DMKN, LONRF1, ST8SIA1, ZDHHC23, TIMM44, KPNA5, GJB6, PRODH, HASPIN, SWSAP1, GLA, EIF2S2, SH3PXD2A, RASGRP1, PROS1, GALNT12, H3C1, DRC11, TCTN1, FAM117B, TPBG, CREB3L2, ARL11, TWIST2, CPT2, MAPK15, TGM5, TFRC, ZNF625, PLA2G10, ELAVL2, SELENOP, CSRNP3, MPP2, NCCRP1, FCSK, CASP5, SLC22A14, ITGA2, ICA1L, SLC33A2, COXFA4, SGO2, TEDC2, ETV2, TMEM125, SYT17, DLX4, TP73, PYCR1, LRP4, MUCL1, ELF5, RAET1E, RND2, BAIAP2L2, SLC45A3, MAGED1, PSG6, PARP10, CXCL10, SMIM22, DUSP9, DDX60L, NYAP1, C4orf54, SAMHD1, CLMP, LCE2C, CLIC2, SMARCA1, SDR9C7, CLSTN2, ARHGAP30, THBD, TAPBP, TMPRSS11A, TBC1D3D, AFG2A, AQP9, ATP5MC1, ATP12A, DPY19L2, PPIL1, ADAM21, COLGALT2, LEMD1, PBX1, PDZD7, SPMIP8, RELL1, CILP, LGALS9C, CEP85L, FGFR3, SH2D3C, L3MBTL3, XAF1, IFI44L, NDUFA2, PHLDA1, TRIM6, WNT4, HDX, SLURP1, BDKRB2, HOXA10, IFI35, CTAGE1, SYVN1, DLL4, ATAD5, SAPCD2, SPA17, TMIE, KLK6, TIPE3, ADAT2, GPR15LG, GRB7, RAB15, CENPS-CORT, KCNS3, PGAM1, ESR1, P2RX6, DDIT4, EIF1, SLC35G2, H3C6, STING1, CGREF1, SNX7, KRT80, PPA2, TBC1D31, RENBP, F3, IFI44, COX17, PCSK9, CAB39L, CHAC1, HSD17B2, TRIM14, H2AJ, TMEM14A, CPM, SH3BGRL2, KLF12, SAA2, ALDH1L2, DSG4, NINJ1, FOXA2, NMB, EREG, AVPI1, RAB6D, ZNF492, TLE3, PTGS1, FAXC, ATP5PO, ID3, CYP2C18, GNAO1, ZFHX3, CCND3, RIPOR3, FLT3LG, CEP152, RHOU, ARK2C, SLC27A2, SLC1A5, UNC5B, C1QTNF3, WFDC2, PCTP, ATP5MF, ITSN1, B3GNT3, KIF22, HSPA5, ALDH1A2, ZNF703, S100A4, PPP2R2C, C6orf120, POC5, ADAM32, PAMR1, TMEM92, PLPP4, RTL8C, TMTC4, SALL2, KRT86, OAS1, MSH2, SACK1E, NR3C2, GTF2B, CSRP1, RIDA, EMP3, C15orf62, SACK1A, CAPN5, PCDH1, NCF2, CASTOR2, SPTLC3, LY75, C8orf48, MMP25, LEPR, DCHS1, NTN1, PLA2G3, SPINK5, S100P, PPM1H, SEMA3G, PCK2, NUPR1, NREP, LHFPL6, MRPL23, B4GALT1, CBARP, LCE3C, POMK, EPS8, ZBED2, CKAP2, NICOL1, FBLL1, SLC40A1, CHP2, MAB21L4, BRMS1L, MX2, DLX1, ZNF682, CARD14, EPS8L1, CNGA1, RHOBTB1, KLHL21, CCDC9, H2AC25, TRIM62, SLC22A31, KCNH3, LZTS1, GSR, MGST3, SLC43A1, FAM25A, TGFB2, PPARD, CYP4F22, LRRC8B, NKX3-1, SLC17A5, FAM24B, SLC6A9, ADAM8, CDK18, POGLUT3, VLDLR, ZNF467, CDH16, PLEKHA2, STEAP1B, ARHGAP11A, PNPLA1, MMP3, CYP4V2, ZNF92, TET1, LPIN3, ORC6, MORN3, TMEM97, LCMT1, GRAMD1C, FSIP2, ZWILCH, HSPA8, ACVR1, ATPAF1, ATP5MC3, FNDC10, NXPH4, GINS4, NPL, KRTDAP, SYNC, COBLL1, PER2, CYB5R2, ALDH2, MRGPRX3, SLC22A4, B3GALNT1, NUBPL, S1PR1, TMEM144, MICB, E2F8, SDSL, DSC1, PLA2G4D, MAN1A1, CRLF1, MYLIP, PVR, TCF4, LRRIQ1, CLCN5, WNK3, SLFN12, ESAM, BTBD16, SMIM5, IFIT3, IFIT5, CGAS, PAPPA, SOX21, CDC25B, LXN, ZNF662, KRT10, PFN4, ZCWPW2, AJAP1, ALDH9A1, BAALC, TFPI, TRAF5, PARP14, RNASEL, NALCN, APOBEC3F, NEFM, RARRES1, DOC2A, ACP5, NPR2, ASPRV1, CHSY3, DYNC2H1, PRICKLE4, SAMD9L, PMFBP1, SLC22A17, RGMA, FAM216A, ISM1, SPINK7, ARHGAP26, SEMA4F, LCE3E, PDK4, SERP1, HDAC8, CARD16, FAABTP, STK32B, CCDC68, BAG2, SESN2, GPLD1, SLC2A1, UBXN8, TYRO3, PHLDB3, HOXD9, MISO1, ABCC4, CCDC92, PRCP, TRIM45, ZNF737, CPXM2, KLRG2, ROBO2, TMEM45B, MEIS3, GPNMB, DPP4, GPRC5C, CATSPERE, RPS6KA5, TIAM2, ZNF484, TRIM17, SCNN1G, TDRD1, LTB, GAST, NTM, PNMA2, PIGB, GALNT4, SYNJ2BP, MATCAP2, TMEM245, LDHD, KIF12, S1PR3, CDH4, HMGN5, GUCY2D, PLXNC1, UQCR10, KCNC4, MIF, VSIG10L, PCYT1B, EIF4E3, HSFX1, FGFR4, CASP14, GPRC5A, ZNF267, P3H3, POLR3K, CD14, GLRX, ICAM2, CALML5, ICAM1, TUFT1, STEAP4, AKR1C3, AP2B1, C6orf15, SLC13A5, NDUFB1, TP53AIP1, SERPINB3, PCOLCE, NIPSNAP1, MAP1LC3B, DLX5, TDP1, SLC27A3, KCNS1, HSPA13, MGST2, ZNF724, SMG9, FIBIN, PKD1, FGF1, NUDT7, IGFBP2, CDC42EP3, CHRNA9, ITM2A, USP51, DOCK3, LARP6, LUZP2, HLA-DOB, PPM1E, EPHA1, DLGAP4, CENPI, GAS2L1, PKM, PSG5, RHBDD1, IGFBP3, NDUFB3, TSPAN15, ATP6V1C2, MYDGF, ACAT1, CLTRN, LCE1B, SUSD3, ZNF736, STEAP2, CCDC8, HSPA1A, TPD52L2, SNCA, PORCN, ITGBL1, GALM, NWD2, PXK, SH3BP2, ZNF273, SMAGP, NUSAP1, COX6C, ORAI3, HYDIN, RIMS3, ANKRD44, EDN2, MAGI3, ALDH3B2, SLC7A2, UBE2T, FMC1-LUC7L2, CEACAM6, H1-0, PANX2, POLR2K, IL17RE, DCAF6, ASPHD2, ERAP2, IDI1, IARS1, CLEC11A, GJA5, FAR2, KPLCE, TSPAN5, CYP2C19, HTR1D, PBXIP1, COX16, NT5DC1, OCEL1, ALOXE3, USP18, BEX2, EMILIN3, IKZF3, GK, CORIN, PLTP, MAP2K6, MYO1H, PPARGC1B, SPRR3, HSH2D, NPM2, ECI2, C16orf86, IHO1, CCDC86, TBC1D4, TEAD2, BIRC3, CDSN, ECT2, PSME2, STAT1, ELFN2, TMEM86A, MANEA, RAC3, DNAAF3, FAM107B, GALT, INSYN1, RASGEF1B, ATXN2L, ZNF684, BRI3BP, APOC1, TSNAXIP1, SCEL, CCSAP, CHEK1, FUT3, LRRN1
